Gene lists read by software from the paper's tables and supplementary files (Rummagene). Names were converted to human gene symbols, whatever the organism studied; row order is not kept.

Genes (15): CCL11, CCL17, CCL2, CCL20, CCL22, CCL3, CCL5, CCL7, CCL8, CX3CL1, CXCL1, CXCL10, CXCL2, CXCL8, CXCL9
Column: f1000research-8-22027.nxml--Chemokine

Paper: PMC6823903
